Paper: PMC11011696
Gene lists read by software from the paper's tables and supplementary files (Rummagene). Names were converted to human gene symbols, whatever the organism studied; row order is not kept.

Column: ijms-25-03586.nxml-Table_2-Gene
Genes (8): FAM50B, GNAS, IGF1, IGF1R, INSR, MEST, PEG10, PLAGL1

Column: ijms-25-03586.nxml-Table_3-Gene
Genes (29): AXIN1, BAMBI, BMP4, CCND1, CEBPD, CREBBP, CUL1, CXCL12, DKK4, ERBB2, FBXW11, FRAT1, FZD2, GDNF, GSK3A, MAPK10, MAPK9, MMP9, PITX2, PKN1, PLAUR, PRKCB, PTGS2, RBX1, SMAD2, SMAD4, TBXT, TP53, WNT10A
